Paper: PMC9462502
Source: Rummagene, which extracts columns of genes from supplementary tables. Genes are given as human symbols even where the study used another organism, and not in the table's order.

Column: jciinsight-7-155218-s077.xlsx-Table_S2-Table_S2_Mutational_hotspots_detected_in_our_deep_sequencing_study
Caption: Supplemental tables 1-10
Genes (105): ABCB5, AHNAK, AHNAK2, ANK3, APOB, ASPM, ASXL3, ATP10A, BICC1, CARD11, CASZ1, CCDC40, CNTNAP4, COL5A1, CREBBP, CSMD2, CUBN, DCHS1, DNAH11, DNAH14, DNAH3, DNAH5, DNHD1, DYSF, EP300, EPPK1, EYS, F5, FAT1, FAT2, FBN2, FBXW7, FCGBP, FMN1, FMN2, FNDC1, FRAS1, FRY, GPR158, GRIN2B, GRM7, HIVEP1, HMCN1, HRNR, JMJD1C, KALRN, KMT2C, LAMA1, LAMA3, LAMA5, LRRC4C, LYST, MACF1, MAP1A, MGAM, MKI67, MUC12, MUC6, MYH13, MYO15A, NEB, NFE2L2, PCDH15, PDZD2, PEG3, PIK3CA, PKHD1, PPP1R9A, PRR14L, PTPRB, PTPRZ1, PXDNL, RELN, RP1L1, SACS, SAMD9L, SCN10A, SCN4A, SETD1B, SLC39A12, SLITRK5, SORCS1, SORCS3, SPTB, SPTBN5, STARD9, SYNE1, TCHH, TEP1, THBS1, TLN2, TP53, UNC80, VCAN, VPS13C, VPS13D, VWF, WDFY3, WDFY4, WDR87, ZFHX4, ZNF318, ZNF536, ZNF804B, ZNF99

Column: jciinsight-7-155218-s077.xlsx-Table_S3-Table_S3_Temporal_order_inferred_by_Bradley-Terry_model
Caption: Supplemental tables 1-10
Genes (24): AJUBA, APC, ATM, CDKN2A, CHD8, CHEK2, CREBBP, CUL3, EP300, ERBB4, FAT1, FAT2, FBXW7, FRY, KEAP1, NCOR2, NFE2L2, NOTCH1, NOTCH2, PIK3CA, RASA1, RB1, SPEN, TP53

Column: jciinsight-7-155218-s077.xlsx-Table_S4-Table_S4_Fisher_exact_test_determining_whether_the_oncogenic_mutations_on_cancer-associated_genes_had_a_bias_towards_being_clonal
Caption: Supplemental tables 1-10
Genes (93): ABCB1, ADAM29, AFF3, AHNAK, AHNAK2, AJUBA, ANKRD11, APC, ASPM, ATM, BCL9, BLTP1, BRCA2, CARD11, CDH11, CDKN2A, CFH, CHD8, CHEK2, CNOT1, COL18A1, CREBBP, CUL3, DMD, DOCK2, DST, EP300, EPHA3, EPPK1, ERBB4, FAT1, FAT2, FBN2, FBXW7, FCGBP, FLNA, FN1, FRY, GNAS, GRIN2A, GRIN2B, GRIN3A, HERC1, HUWE1, JMJD1C, KALRN, KDM6A, KEAP1, KMT2C, KMT2D, LRRK2, MACF1, MDN1, MGAM, MKI67, MYCBP2, MYH11, MYH9, NAV3, NBEA, NCOA2, NCOR2, NEB, NFE2L2, NLRP3, NOTCH1, NOTCH2, NSD1, PIK3CA, PLEC, PRDM16, PTCH1, PTPRB, RASA1, RB1, RNF213, RUNX1T1, SETBP1, SETX, SPEN, SRCAP, SRRM2, SYNE1, TAF1, TET1, TET2, TP53, TPR, TRRAP, UBR5, ZFHX3, ZNF521, ZNF750

Column: jciinsight-7-155218-s077.xlsx-Table_S9-Unnamed_1
Caption: Supplemental tables 1-10
Genes (84): ABCA13, ABCA4, ADAM2, ADAMTS18, ADGRV1, AHNAK, ANK2, ANK3, APOB, BRCA2, CACNA1H, CDH10, CMYA5, CNTNAP5, COL18A1, COL1A2, CPLANE1, CSMD1, CSMD2, DCHS2, DLC1, DNAH5, DNAH6, DNAH9, DOCK1, EP300, FAM135B, FAT1, FAT2, FAT3, FBXW7, FRY, FSIP2, GNAS, HIVEP1, HSPG2, HUWE1, KCNQ3, KIF26B, KMT2D, LAMA2, LAMA3, LAMA5, LRP1, MAP1A, MAST4, MDGA2, MKI67, MPDZ, MYH10, MYH15, MYH8, MYO15A, MYO7B, MYO9A, NLRP4, NOTCH1, NOTCH3, NRXN3, PAPPA2, PCDH11X, PIK3CA, PTPRD, PTPRZ1, RB1, REV3L, RIMS2, RP1, RYR1, RYR3, SCN9A, SLITRK5, SRCAP, SVEP1, THBS1, TRPA1, UNC13C, UNC79, VCAN, VWDE, VWF, WDR87, ZNF536, ZNF804B

Column: jciinsight-7-155218-s077.xlsx-Table_S10-Table_S10_Mutations_enriched_in_three_genetic_clusters
Caption: Supplemental tables 1-10
Genes (416): ABCA13, ABCA4, ABCA9, ABCB1, ABCB5, ABCC9, ACACB, ACAN, ADAM2, ADAM29, ADAMTS12, ADAMTS18, ADAMTS9, ADCY2, ADGB, ADGRB3, ADGRL3, ADGRV1, AFF3, AHNAK, AHNAK2, AJUBA, AKAP13, ANK2, ANK3, ANKRD11, ANKRD17, ANKRD30B, ANO5, APC, APOB, ASPM, ASTN1, ASXL3, ATM, ATP10A, BCL9, BICC1, BIRC6, BLTP1, BPTF, BRCA2, C10orf71, C6, CACNA1A, CACNA1B, CACNA1C, CACNA1E, CACNA1G, CACNA1H, CACNA1S, CADPS2, CARD11, CASZ1, CCDC40, CDC42BPB, CDH10, CDH23, CDKN2A, CEP192, CEP350, CFH, CFTR, CHD8, CHEK2, CLSTN2, CMYA5, CNGB3, CNOT1, CNTNAP2, CNTNAP4, CNTNAP5, COL11A1, COL12A1, COL14A1, COL18A1, COL1A2, COL22A1, COL4A4, COL5A1, COL6A3, COL6A5, COL6A6, CPLANE1, CREBBP, CSMD1, CSMD2, CSMD3, CTNNA2, CTNNA3, CTNND2, CUBN, CUL3, CUL9, DCAF4L2, DCC, DCHS1, DCHS2, DENND4C, DLC1, DMD, DMXL1, DNAH1, DNAH10, DNAH11, DNAH14, DNAH17, DNAH2, DNAH3, DNAH5, DNAH6, DNAH7, DNAH8, DNAH9, DNHD1, DOCK1, DOCK2, DOCK5, DPP10, DPP6, DSCAM, DSP, DST, DYNC1H1, DYNC2H1, DYSF, EML5, EP300, EPHA3, EPPK1, ERBB4, ERICH3, EYS, F5, F8, FAM135B, FAM47A, FAM47C, FAT1, FAT2, FAT3, FAT4, FBN1, FBN2, FBXW7, FCGBP, FER1L6, FLG, FMN1, FMN2, FN1, FNDC1, FRAS1, FREM1, FREM2, FREM3, FRY, FSIP2, GLI3, GNAS, GPR158, GREB1, GREB1L, GRIK2, GRIN2A, GRIN2B, HCN1, HEATR1, HERC1, HIVEP1, HMCN1, HRNR, HSPG2, HTT, HUWE1, HYDIN, IFT140, IGFN1, ITPR1, ITPR2, ITPRID1, JMJD1C, KALRN, KCNQ3, KDM6A, KEAP1, KIF21A, KIF26B, KIF2B, KMT2C, KMT2D, KMT2E, LAMA1, LAMA2, LAMA3, LAMA5, LAMB4, LOXHD1, LRP1, LRP1B, LRP2, LRRC4C, LRRC7, LRRK2, LRRTM4, LRTM3, LYST, MACF1, MAGEC1, MAGEC3, MAP1A, MAP2, MAST4, MDGA2, MDN1, MED12L, MGA, MGAM, MKI67, MORC1, MPDZ, MUC12, MUC16, MUC17, MUC2, MUC4, MUC5B, MUC6, MYCBP2, MYH1, MYH10, MYH11, MYH13, MYH15, MYH2, MYH4, MYH7, MYH8, MYH9, MYO15A, MYO18B, MYO7A, MYO7B, MYO9A, MYOM2, NALCN, NAV3, NBEA, NBEAL2, NCOA2, NEB, NELL1, NFE2L2, NLRP4, NOTCH1, NOTCH2, NOTCH3, NRG3, NRXN1, NRXN3, NSD1, OBSCN, PAPPA2, PCDH10, PCDH11X, PCDH15, PCDH17, PCDH9, PCDHB5, PCLO, PCNT, PCNX3, PCSK5, PDZD2, PEG3, PHF3, PIEZO2, PIK3CA, PKHD1, PKHD1L1, PLCE1, PLCH2, PLEC, PLXNA1, PLXNA4, POLQ, PPFIA2, PPP1R9A, PRDM9, PREX2, PRR14L, PRUNE2, PTCH1, PTPRB, PTPRD, PTPRS, PTPRT, PTPRZ1, PXDN, PXDNL, RALGAPA2, RASA1, RB1, RELN, REV3L, RIMS1, RIMS2, RNF213, RP1, RP1L1, RTL1, RUNX1T1, RYR1, RYR2, RYR3, SACS, SAMD9L, SCN10A, SCN11A, SCN1A, SCN2A, SCN4A, SCN5A, SCN7A, SCN9A, SDK1, SDK2, SEMA3E, SETBP1, SETD1B, SETX, SI, SLC12A1, SLIT2, SLITRK3, SLITRK5, SORCS1, SORCS3, SPAG17, SPATA31D1, SPEN, SPG11, SPHKAP, SPTA1, SPTB, SPTBN4, SPTBN5, SRCAP, SRRM2, STARD9, SVEP1, SYNE1, SYNE2, SZT2, TACC2, TAF1, TCHH, TECTA, TEP1, TET1, TET2, TEX15, TG, THBS1, THSD7A, TIAM1, TLN1, TLN2, TMEM132C, TMEM132D, TNRC18, TP53, TRAPPC9, TRIM42, TRPA1, TRPM2, TRPM3, TRRAP, TTC28, TTN, UBR4, UNC13C, UNC79, UNC80, USH2A, USP34, UTP20, UTRN, VCAN, VPS13B, VPS13C, VPS13D, VWA5B1, VWDE, VWF, WDFY3, WDFY4, WDR17, WDR87, WNK1, XIRP2, YLPM1, ZFHX3, ZFHX4, ZNF208, ZNF318, ZNF462, ZNF469, ZNF521, ZNF536, ZNF716, ZNF729, ZNF750, ZNF804A, ZNF804B, ZNF99
